Paper: PMC3492206
Gene lists read by software from the paper's tables and supplementary files (Rummagene). Names were converted to human gene symbols, whatever the organism studied; row order is not kept.

Column: 1750-1172-7-55.pdf-5-Gene
Genes (11): ALPL, COL1A1, EIF2AK3, COMP, ACVR1, COL1A2, CLCN5, EXT1, EFNB1, CLCN7, COL2A1

Column: 1750-1172-7-55.pdf-7-Unnamed_0
Genes (12): MNX1, GDF5, HOXD13, TP63, PTPN11, PHEX, GALNS, GNAS, IDS, IHH, FGFR3, NF1

Column: 1750-1172-7-55.pdf-8-ROR2
Genes (8): TRAPPC2, SH3BP2, SOX9, CCN6, SALL1, RUNX2, TBX5, SHOX

Column: 1750-1172-7-55.nxml--Gene
Caption: total reported cases, accounting for only a minor portion (1.16%). As shown in Table **2**  Gene mutation of genetic skeletal disorders published in Chinese biomedical literature from 1978 to 2012*ACVR1ALPLCLCN5CLCN7COL1A2COL1A1COL2A1EFNB1COMPEIF2AK3EXT1EXT2FBN1FGFR1FGFR2FGFR3GALNSGDF5GNAS1HLXB9TP63HOXD13IDSIHHNF1PHEXPTPN11ROR2RUNX2SALL1SEDLSH3BP2SHOXSOX9TBX5TGFbeta1WISP3
Genes (36): HOXD13, EXT2, ALPL, GDF5, COL1A1, TBX5, PHEX, FGFR1, RUNX2, IDS, SHOX, SALL1, CLCN7, GNAS, EXT1, CCN6, TP63, COL2A1, ACVR1, COL1A2, GALNS, EIF2AK3, PTPN11, SH3BP2, IHH, TRAPPC2, NF1, COMP, EFNB1, MNX1, FGFR2, FBN1, SOX9, ROR2, CLCN5, FGFR3
